Source: Rummagene, which extracts columns of genes from supplementary tables. Genes are given as human symbols even where the study used another organism, and not in the table's order.

Genes (21): ARHGEF15, PLEKHM1, CD80, CENPX, USE1, C2, DIO2, ELSPBP1, MAB21L3, C12orf57, ACKR2, ENPP3, C7, UBA7, C5, DIO3, C3, NDUFA2, C4A, C9, C6
Column: Table2.XLS-Figure_3A_HCT116_MTT_Raw_data-Well
Caption: Click here for additional data file

Genes (19): C4A, ELSPBP1, DIO2, CENPX, DIO3, C7, MAB21L3, C9, PLEKHM1, NDUFA2, ACKR2, C6, C2, C5, USE1, ARHGEF15, C3, UBA7, CD80
Column: Table2.XLS-Figure_3A_LoVo_MTT_Raw_data-Well
Caption: Click here for additional data file

Paper: PMC8844026
